Paper: PMC8079394
Gene lists read by software from the paper's tables and supplementary files (Rummagene). Names were converted to human gene symbols, whatever the organism studied; row order is not kept.

Column: 41398_2021_1360_MOESM1_ESM.doc-2-Target_gene
Caption: were healthy volunteers with a mean age of 28.60 ± 7.01 years (Supplementary Table **S1**)  Supplementary Materials
Genes (5): ANGPTL2, CRIPTO, MFN2, MTHFR, RALGPS1
